Paper: PMC12856289 (part 2 of 2)
Gene lists read by software from the paper's tables and supplementary files (Rummagene). Names were converted to human gene symbols, whatever the organism studied; row order is not kept.

Column: mmc2.csv--OSCC_positve
Genes (1517): ABAT, ABCA12, ABCA8, ABCG1, ABHD11, ABHD14B, ABI3BP, ABL2, ABLIM3, ACACB, ACKR1, ACKR3, ACOT7, ACOT9, ACP5, ACP6, ACSL4, ACTN1, ADA, ADAM12, ADAM19, ADAM8, ADAMDEC1, ADAMTS1, ADAMTS12, ADAMTS2, ADAP2, ADARB1, ADGRE2, ADGRF1, ADGRG6, ADIRF, ADM, ADORA2B, ADRA2A, ADTRP, AEBP1, AFAP1L1, AFAP1L2, AGR2, AGRN, AGTRAP, AIF1, AIM2, AJUBA, AK4, ALDH1A1, ALDH1A3, ALDH1L2, ALDH3A2, ALDH5A1, ALDH6A1, ALOX5AP, ALPK2, AMACR, AMIGO2, ANG, ANGPT2, ANGPTL1, ANGPTL2, ANGPTL4, ANK2, ANKRD20A1, ANKRD37, ANKRD6, ANLN, ANO1, ANPEP, ANTXR1, AOAH, AOC3, AOX1, APBB2, APCDD1, APOBEC3A, APOBEC3B, APOC1, APOD, APOE, APOL1, APOL3, APOL4, APOL6, AQP1, AQP9, ARB2A, AREG, ARG2, ARHGEF26, ARHGEF40, ARRB2, ARRDC4, ARSI, ARSJ, ARTN, ASF1B, ASPHD2, ASPN, ATAD2, ATOSA, ATP6V0E2, AURKA, AURKB, AVPR1A, AZGP1, B3GALNT1, B3GALT6, B3GNT5, BAG2, BARD1, BARX2, BASP1, BATF2, BBIP1, BCAR3, BCAT1, BCKDHB, BCL11A, BCL11B, BCL2A1, BEX2, BEX4, BGN, BICDL1, BID, BIRC5, BLM, BMP1, BMP2, BMP7, BMPR1B, BNC1, BNIP3, BOC, BOP1, BPGM, BRIP1, BST2, BTBD19, BTG3, BTN3A1, BTN3A2, BTN3A3, BTNL9, BUB1, BUB1B, C11orf71, C11orf96, C12orf75, C14orf132, C18orf54, C1QA, C1QB, C1QC, C1QTNF5, C1QTNF6, C1S, C1orf115, C1orf162, C2, C3AR1, C3orf52, C5AR1, C6orf141, C9orf40, CA13, CA2, CACNA2D3, CALD1, CALHM6, CALU, CAMK1D, CARD10, CARD16, CAV1, CAV2, CAVIN1, CAVIN2, CAVIN3, CBX7, CCDC102B, CCDC3, CCDC71L, CCDC80, CCDC86, CCL11, CCL13, CCL14, CCL18, CCL2, CCL20, CCL3, CCL4, CCL5, CCL8, CCN1, CCN2, CCN4, CCNB1, CCNE2, CCR1, CD109, CD14, CD151, CD163, CD1C, CD209, CD248, CD274, CD276, CD300A, CD300LF, CD302, CD69, CD80, CD86, CDC20, CDC25B, CDC42EP3, CDC6, CDC7, CDCA2, CDCA5, CDCA7, CDCA8, CDH11, CDH26, CDH3, CDH5, CDK1, CDK14, CDK5R1, CDK6, CDKN1A, CDKN2A, CDKN2C, CDKN3, CDO1, CDR2L, CDSN, CDYL2, CEACAM1, CEBPD, CEMIP, CEMIP2, CENPA, CENPE, CENPI, CENPN, CEP15, CEP19, CEP55, CEP70, CERCAM, CFAP251, CFB, CFD, CFH, CGN, CGNL1, CHCHD10, CHEK1, CHI3L1, CHN1, CHPF2, CHPT1, CHRDL1, CHST11, CHST2, CHST3, CHSY1, CHSY3, CKAP2L, CKS1B, CKS2, CLDN10, CLDN11, CLDN23, CLDN4, CLDN7, CLEC11A, CLEC2B, CLEC3B, CLEC4A, CLEC7A, CLIC6, CLMP, CLU, CMPK2, CMTM3, CNTNAP2, CNTNAP3, COL10A1, COL11A1, COL12A1, COL13A1, COL14A1, COL16A1, COL17A1, COL18A1, COL1A1, COL1A2, COL27A1, COL3A1, COL4A1, COL4A2, COL4A5, COL4A6, COL5A1, COL5A2, COL5A3, COL6A1, COL6A2, COL6A3, COL7A1, COL8A1, COL8A2, COPZ2, COTL1, COXFA4L3, CP, CPA3, CPA4, CPE, CPM, CPXM1, CRACDL, CREB3L4, CRIP1, CRIP2, CRISP3, CRISPLD2, CRYM, CSPG4, CSRP2, CTHRC1, CTNNAL1, CTPS1, CTSC, CTSG, CTSK, CTSL, CTSS, CTSV, CTTNBP2, CX3CR1, CXCL1, CXCL10, CXCL11, CXCL12, CXCL13, CXCL14, CXCL16, CXCL17, CXCL2, CXCL3, CXCL5, CXCL6, CXCL8, CXCL9, CXCR4, CYB5R1, CYBB, CYBRD1, CYP1B1, CYP24A1, CYP26B1, CYP27B1, CYP27C1, CYP2E1, CYP2J2, CYP2R1, CYP39A1, CYP3A5, CYP4B1, CYP4F12, CYP4X1, CYSLTR1, DAPL1, DBN1, DBP, DCBLD1, DCBLD2, DCLRE1B, DCUN1D5, DDIAS, DDIT4, DDX60, DDX60L, DENND2D, DEPDC1, DEPDC1B, DEPDC7, DEPP1, DEPTOR, DHRS3, DIO2, DIPK1A, DKK1, DKK3, DLC1, DLG3, DLGAP5, DLX1, DLX5, DNAJB5, DNMT3B, DORIP1, DPT, DPYSL3, DRAM1, DRC9, DSC1, DSE, DSEL, DST, DTL, DUOX2, DUSP10, DUSP14, DUSP6, DZIP1, E2F7, E2F8, EBF1, ECE2, ECHDC2, ECSCR, ECT2, EDIL3, EDN1, EDNRA, EDNRB, EFNA5, EGFL6, EGLN3, EHD1, EHD2, EHF, EIF5A2, ELAVL2, ELF3, ELN, EMCN, EMILIN1, EMILIN2, EML1, EMP2, EMP3, ENAH, ENC1, ENPEP, ENPP4, EPB41L1, EPB41L3, EPB41L4A, EPB41L4B, EPHB2, EPHB6, EPHX1, EPHX2, EPHX3, EPPK1, EPSTI1, ERF, ERG, ERI3, ERMP1, ERRFI1, ESPL1, ETV7, EVC, EXO1, EXT1, EXT2, EXTL2, EXTL3, EYA2, F13A1, F2R, F2RL1, F2RL2, F3, FAAH2, FABP5, FADD, FADS3, FAM107A, FAM111B, FAM117B, FAM131A, FAM13C, FAM169A, FAM171A1, FAM20C, FAM221A, FAM3B, FAM3D, FAM89A, FAP, FARP1, FAT1, FAT4, FBLIM1, FBLN1, FBN2, FBXL16, FBXL6, FBXO16, FBXO2, FBXO45, FBXO6, FCER1A, FCER1G, FCGBP, FCGR1A, FCGR2A, FCGR2C, FCGR3A, FCGR3B, FEN1, FERMT1, FEZ1, FGD6, FGF7, FGFR2, FHL2, FHOD1, FHOD3, FILIP1L, FJX1, FKBP14, FKBP7, FLNA, FLRT2, FLRT3, FLVCR2, FMNL2, FMNL3, FMO2, FMOD, FN1, FNDC1, FOSL1, FOXC2, FOXD1, FOXE1, FOXM1, FPR1, FPR3, FRAS1, FRK, FRY, FRZB, FSCN1, FST, FSTL1, FSTL3, FXYD5, FXYD6, FZD2, FZD6, G0S2, GAA, GABRP, GALNS, GALNT10, GALNT12, GALNT15, GALNT18, GALNT2, GALNT5, GALNT6, GAN, GAS1, GAS7, GASK1B, GATM, GBP1, GBP2, GBP3, GBP4, GBP5, GCAT, GCHFR, GCNT2, GCNT3, GEM, GFPT2, GFRA1, GGTA1, GINS1, GINS2, GINS4, GJA1, GJC1, GKAP1, GLI3, GLIPR1, GLIS3, GLS, GMDS, GNAI1, GNB4, GNE, GNLY, GOLGA7B, GOLM1, GOLPH3L, GPC3, GPC4, GPC6, GPD1L, GPM6B, GPNMB, GPR153, GPR161, GPR176, GPR34, GPR39, GPR68, GPRC5B, GPX3, GPX7, GPX8, GRAMD1C, GREM1, GRTP1, GSDME, GSR, GSTA1, GUCY1A2, GUCY1B1, GULP1, GZMB, H2AC18, H2BC12, H2BC12L, H2BC5, H2BC9, HACD1, HAS2, HAS3, HAVCR2, HCK, HECW2, HEPH, HERC5, HERC6, HES2, HES4, HEY1, HIP1, HJURP, HLA-F, HLF, HMGA2, HMGB3, HMGN5, HMMR, HNMT, HOMER1, HOMER3, HOXB7, HOXD10, HPGD, HPGDS, HRH1, HS3ST1, HSD17B6, HSPA12A, HSPA2, HSPA4L, HSPG2, HSPH1, HTRA1, HTRA3, ID3, ID4, IDNK, IDO1, IFFO2, IFI27, IFI30, IFI35, IFI44, IFI44L, IFI6, IFIH1, IFIT1, IFIT2, IFIT3, IFIT5, IFITM1, IFITM2, IFITM3, IFNLR1, IGF2BP2, IGF2BP3, IGFBP3, IGFBP4, IGFBP5, IGFL2, IGSF10, IGSF6, IKZF2, IL12RB2, IL15, IL15RA, IL17RD, IL18RAP, IL1B, IL20RA, IL23A, IL24, IL2RA, IL32, IL33, IL36G, IL4I1, IL6, IL7, IL7R, ILDR1, INHBA, INHBB, INPP1, INPP4B, IQCJ-SCHIP1, IQGAP3, IRAK3, IRF1, IRF7, IRS1, IRS2, IRX4, ISG15, ISM1, ITGA1, ITGA3, ITGA5, ITGA6, ITGA9, ITGAV, ITGB2, ITGB4, ITGB6, ITPR2, ITPRID2, JADE1, JAG2, JAM2, JUP, KAT2B, KCND3, KCNJ15, KCTD11, KDELR3, KDM1B, KIF14, KIF18A, KIF20A, KIF23, KIF26B, KIF2C, KIF4A, KIRREL1, KIT, KLF10, KLF7, KLHDC1, KLHDC7B, KLHL3, KNL1, KNSTRN, KRT15, KRT16, KRT19, KRT24, KRT6B, KRT75, KSR1, KYNU, L3HYPDH, LAIR1, LAMA3, LAMA4, LAMB1, LAMB3, LAMC1, LAMC2, LAMP3, LAP3, LAPTM4B, LARGE2, LARP6, LAYN, LCE3D, LCN2, LCP2, LDB2, LDOC1, LEAP2, LEPR, LGALS1, LGALS3BP, LGR5, LHFPL2, LHX8, LIFR, LIMA1, LMO2, LMO4, LOX, LOXL1, LOXL2, LPAR1, LPAR3, LPCAT1, LPIN1, LRIG1, LRP12, LRP8, LRRC15, LRRC8E, LRRK2, LTBP1, LTBP2, LTF, LUM, LURAP1L, LY6E, LY6K, LY96, LYVE1, MACC1, MACROD1, MAD2L1, MAGI3, MAMDC2, MAML3, MAN1C1, MANSC1, MAOB, MAP4K4, MAP7D1, MARVELD1, MATCAP2, MB21D2, MBNL3, MBOAT1, MCM10, MCM2, MEAK7, MECOM, MEGF10, MEIS1, MEIS2, MELK, MELTF, MEOX2, MERTK, MET, MEX3D, MFAP2, MFAP4, MFSD2A, MGP, MICAL2, MICAL3, MICB, MIPEP, MIX23, MLLT11, MLPH, MMP1, MMP10, MMP11, MMP12, MMP13, MMP14, MMP19, MMP2, MMP3, MMP7, MMP9, MN1, MND1, MNDA, MOB3B, MOCS3, MRC1, MRGPRF, MS4A4A, MS4A6A, MS4A7, MSANTD3, MSANTD3-TMEFF1, MSR1, MSRB1, MSX2, MT1E, MT1F, MT1G, MT1H, MT1HL1, MT1M, MT1X, MT2A, MTCL1, MTFR2, MTG2, MUC1, MUC20, MUC4, MX1, MX2, MXRA5, MXRA8, MYBL2, MYC, MYCN, MYH10, MYH11, MYH14, MYLIP, MYO10, MYO1B, MYO5A, MYO5C, NAAA, NAIP, NANOS1, NAV1, NAV3, NBPF20, NCAPH, NCF2, NDC80, NDE1, NDRG1, NDRG2, NEDD4, NEFL, NEK2, NEK6, NELL2, NETO2, NFE2L3, NFIA, NFIB, NFIL3, NICOL1, NID1, NID2, NINJ2, NIPAL4, NKX3-1, NLRC5, NMB, NME4, NME7, NOL4L, NOX4, NR2F1, NR4A3, NREP, NRIP1, NRN1, NRP2, NT5DC2, NT5E, NTN1, NTN4, NTRK2, NUAK1, NUCB2, NUDT14, NUDT7, NUF2, NUPR1, NYNRIN, OAS1, OAS2, OAS3, OASL, OBSL1, OCIAD2, OCLN, ODC1, OGFRL1, OGN, OIP5, OLFML2A, OLFML2B, OPLAH, OPN3, OSMR, OVOL2, P2RY14, P3H1, P3H2, PAG1, PAIP2B, PAMR1, PANX1, PAPLN, PAPPA, PARD6B, PARP12, PARP14, PARP9, PAX9, PBK, PBX1, PC, PCDH17, PCDH7, PCDHB14, PCOLCE, PDE4B, PDE5A, PDGFA, PDGFC, PDGFD, PDGFRB, PDLIM7, PDPN, PDZD2, PEG3, PER2, PER3, PFKFB3, PFN2, PGAP4, PGBD5, PGM2L1, PGM5, PHGDH, PHLDA1, PHLDA2, PHLDB2, PI15, PI3, PID1, PIGN, PIK3C2B, PIK3CD, PIK3R5, PILRA, PIMREG, PIR, PKIB, PLA2G2A, PLA2G7, PLAAT1, PLAAT3, PLAAT4, PLAC8, PLAGL1, PLAT, PLAU, PLAUR, PLEC, PLEK2, PLEKHG1, PLEKHH1, PLEKHH2, PLK1, PLK2, PLK3, PLLP, PLOD1, PLOD3, PLPP3, PLPPR4, PLS1, PLSCR1, PLTP, PLXDC1, PM20D2, PMEPA1, PNLIPRP3, PNP, POGLUT2, POLE2, POLQ, POPDC3, POSTN, POU2AF3, PPCDC, PPIF, PPM1L, PPP1R12B, PPP1R14C, PPP1R16A, PPP1R3C, PPP1R3E, PRELP, PRIM1, PRIM2, PRIMA1, PRNP, PROCR, PRR5, PRR9, PRRG1, PRSS23, PRTFDC1, PRXL2C, PSD3, PSD4, PSMB10, PSMB8, PSMB9, PSRC1, PSTPIP2, PTCH1, PTGFRN, PTGIS, PTGS2, PTHLH, PTK2, PTK7, PTN, PTPN13, PTPRG, PTPRJ, PTPRZ1, PTX3, PXDN, PXN, PYGL, RAB11FIP1, RAB20, RAB27B, RAB31, RAB32, RAD51AP1, RAD54B, RAI14, RARRES2, RASD1, RASSF4, RASSF8, RASSF9, RAVER2, RBM47, RBMS3, RBP1, RBP7, RBPMS, RCAN1, RCAN2, RCN3, RELB, RFC4, RFLNB, RGMA, RGS1, RGS2, RGS20, RGS3, RGS4, RGS5, RHEX, RHOB, RHOBTB1, RHOBTB3, RHOC, RHOJ, RIDA, RIGI, RIMS3, RIPOR3, RMI2, RMND5B, RNASE1, RNASE4, RNASE6, RNASEH2A, RNF19B, RNF207, RNF213, RNF217, ROBO2, RPL39L, RRAGD, RRAS, RRAS2, RSAD2, RSRC1, RTKN, RTN1, RTP4, RTTN, RUNX1T1, RUNX2, RUVBL1, S100A3, S100A7, S100A7A, S1PR5, SAA1, SACK1A, SACK1B, SACK1D, SAMD12, SAMD9L, SAMSN1, SATB2, SCARA5, SCCPDH, SCG5, SCIN, SCO2, SCRN1, SDCCAG8, SDK1, SDK2, SECTM1, SELENBP1, SELENOM, SELP, SEMA3C, SEMA3G, SEMA4D, SERINC2, SERPINA1, SERPINA3, SERPINE1, SERPINE2, SERPINF1, SERPING1, SERPINH1, SERTAD4, SFRP4, SFXN3, SGO2, SGPP1, SH2D4A, SH3BGRL2, SH3PXD2B, SH3RF3, SH3TC1, SH3YL1, SHC1, SHCBP1, SHE, SHISA2, SHISAL1, SHOX2, SHROOM3, SIGLEC10, SIK1, SIM2, SIRPA, SLA, SLAMF8, SLC11A1, SLC15A2, SLC15A3, SLC16A1, SLC16A14, SLC16A2, SLC1A1, SLC1A3, SLC20A1, SLC24A3, SLC25A23, SLC26A2, SLC27A2, SLC28A3, SLC29A1, SLC2A1, SLC2A12, SLC2A14, SLC2A3, SLC31A2, SLC37A1, SLC38A5, SLC39A14, SLC39A4, SLC39A8, SLC3A2, SLC41A2, SLC44A3, SLC4A11, SLC60A1, SLC6A15, SLC6A2, SLC75A1, SLC7A11, SLC7A2, SLC7A5, SLC7A7, SLC7A8, SLC9A9, SLCO2B1, SLFN11, SLFN12, SLIT2, SLIT3, SMAD9, SMAP2, SMC2, SMCO4, SMIM3, SMOX, SMS, SMTN, SMYD3, SNAI2, SNAPC1, SNCAIP, SNED1, SNX10, SNX21, SNX31, SOCS1, SOCS3, SOD2, SORBS2, SOX2, SP110, SP140L, SPAG16, SPARC, SPARCL1, SPATA18, SPC25, SPHK1, SPIRE1, SPOCK1, SPON1, SPP1, SPRR2G, SPRY4, SQLE, SREBF1, SRGN, SSBP2, ST6GALNAC1, STARD13, STARD3NL, STARD5, STAT1, STC1, STEAP1, STEAP1B, STEAP2, STK17A, STK3, STK39, STON1, STON2, STOX2, STRBP, STRIP2, SUGCT, SULF1, SULF2, SUSD4, SVIP, SYBU, SYNPO, SYTL3, SYTL4, TANC2, TAP1, TAP2, TBC1D8B, TBX1, TC2N, TCEA3, TCF7L1, TCP11L1, TDO2, TEAD4, TEF, TENM2, TENM3, TF, TFDP2, TFEC, TGFA, TGFB1, TGFB2, TGFB3, TGFBI, TGFBR3, TGIF1, TGM2, THBD, THBS1, THBS2, THEMIS2, THSD7A, THY1, TIFA, TIMP1, TJP3, TK1, TLN1, TLR2, TLR3, TLR5, TLR8, TMC4, TMCO4, TMEM116, TMEM132A, TMEM140, TMEM150C, TMEM158, TMEM176A, TMEM176B, TMEM204, TMEM255A, TMEM263, TMEM268, TMEM45A, TMPRSS2, TMT1A, TMTC2, TNC, TNFAIP6, TNFRSF11A, TNFRSF12A, TNFRSF21, TNFSF10, TNFSF13B, TNS1, TNS3, TNS4, TOP1MT, TOP2A, TOX2, TP63, TPBG, TPM1, TPPP, TPST1, TPX2, TREM1, TREM2, TRERF1, TRIM2, TRIM22, TRIM69, TRIO, TRIP13, TSHZ3, TSPAN12, TSPAN5, TSPAN6, TSTD1, TTC7B, TTK, TTPAL, TTYH2, TTYH3, TUBB2A, TUSC1, TUSC3, TWIST2, TYMP, TYROBP, UBASH3B, UBE2C, UBE2L6, UBE2QL1, UBE2S, UBE2T, UHRF1, ULBP2, UPK1B, UPP1, USB1, USP18, USP54, VANGL2, VAV2, VCAN, VEGFA, VEGFC, VGLL3, VMP1, VSIG4, WARS1, WDHD1, WDR54, WNT2, WWOX, XAF1, XCL1, XK, XPR1, ZBTB7C, ZC3H12C, ZDHHC11, ZDHHC23, ZFP3, ZG16B, ZIC2, ZNF14, ZNF395, ZNF420, ZNF431, ZNF469, ZNF493, ZNF658, ZNF697, ZNF800, ZNF83, ZNF91, ZSCAN18
